Source: Rummagene, which extracts columns of genes from supplementary tables. Genes are given as human symbols even where the study used another organism, and not in the table's order.

Genes (21): C5orf24, CDK6, IKZF2, KLF10, LATS1, NEGR1, NFAT5, NUP50, RORA, SAMD8, SEC24A, SNX16, STOX2, STXBP5, TBL1XR1, TMED7, TNRC6B, UBN2, UNC80, ZBTB11, ZBTB44
Column: 705_2020_4856_MOESM3_ESM.xlsx-Genes_selected-Unnamed_0; 705_2020_4856_MOESM3_ESM.xlsx-Gene_select_overview-Unnamed_0; 705_2020_4856_MOESM2_ESM.xlsx-normal_human_bronchial_epitheli-Gene_ID; 705_2020_4856_MOESM2_ESM.xlsx-ferrets_upper_respiratory_tract-Gene_ID_human; 705_2020_4856_MOESM2_ESM.xlsx-ferret_trachea-Gene_ID_human; and 1 more
Caption: Sup. 3 Extract of differential expression analysis of ceRNA genes from GSE155106 and GSE152418 (XLSX 41 kb)

Genes (18): C5orf24, CDK6, IKZF2, KLF10, NEGR1, NFAT5, NUP50, RORA, SEC24A, STOX2, STXBP5, TBL1XR1, TMED7, TNRC6B, UBN2, UNC80, ZBTB11, ZBTB44
Column: 705_2020_4856_MOESM3_ESM.xlsx-Genes_selected-Unnamed_1; 705_2020_4856_MOESM3_ESM.xlsx-Gene_select_overview-Unnamed_1
Caption: Sup. 3 Extract of differential expression analysis of ceRNA genes from GSE155106 and GSE152418 (XLSX 41 kb)

Genes (599): ABL2, ACAT2, ACTN4, ACTR3C, ADAM19, ADAM22, ADAMTS1, ADAMTS3, ADAMTS9, ADGRB3, ADRA2A, AFDN, AHCYL2, AHR, AIDA, AKT3, ALG10, ANKHD1, ANKIB1, ANKRA2, ANKRD17, ANKRD22, ANKUB1, ANO3, ANO4, ANO6, APLN, ARGLU1, ARHGDIA, ARIH1, ARL2, ARL3, ARL6IP6, ARMH4, ASB3, ATG12, ATG14, ATG9A, AXIN2, AZIN1, B3GALT5, B3GNT5, BCAT1, BCOR, BDP1, BMP2K, BMPR1A, BMPR2, BRD1, BRWD1, BRWD3, BTF3L4, BTRC, C1GALT1C1, C2orf42, C5orf24, C6orf120, C9orf72, CACNA1E, CADM2, CALCR, CALCRL, CAMK2D, CAMLG, CANX, CAPN2, CAPS2, CARF, CASK, CASR, CAVIN2, CBX2, CBX4, CCDC117, CCDC25, CCDC43, CCDC6, CCDC97, CCNB1, CCND2, CCNE1, CCNE2, CCNT2, CCNY, CCSER1, CDCA4, CDK5R1, CDK6, CELSR3, CEP120, CEP55, CEPT1, CERS6, CFAP418, CFAP45, CFL2, CHAC1, CHD1, CHD7, CHIC1, CHL1, CHN2, CHST2, CLOCK, CLPX, CNIH4, CNKSR2, CNOT6L, CNOT9, CNTN1, CNTNAP2, COL13A1, COL19A1, COL25A1, CPEB2, CPEB3, CPSF6, CREBRF, CSNK1G3, CUL3, CYB561A3, CYP24A1, CYP26B1, CYYR1, DCLK1, DCTN4, DCUN1D3, DDAH1, DDX3X, DEFA6, DENND1B, DENND4A, DESI1, DESI2, DGKH, DHX15, DIP2A, DLG5, DMPK, DNAJB14, DNAJB4, DNAJC8, DOLPP1, E2F7, EDA, EDIL3, EEA1, EED, EFR3A, EGR3, EIF4E, ELL2, EML1, EML4, EPHA3, EPHB2, EXTL2, FAM135A, FAM169A, FAM174A, FAM43A, FAP, FASN, FBLN2, FBXL3, FBXO21, FBXO30, FBXO45, FBXW7, FEM1C, FGF2, FGF7, FGFR1, FHIP2A, FIGN, FKBP3, FLRT3, FNDC3A, FNIP1, FOXG1, FOXN2, FRMPD1, FRZB, FZD3, FZD6, FZD7, GABARAPL1, GABRA4, GABRB1, GALNT7, GAREM1, GBP2, GCC2, GLT8D2, GLYR1, GMNC, GOLGA1, GOPC, GPALPP1, GPATCH11, GPATCH2L, GPATCH8, GPR37, GPR6, GPR63, GPR85, GRIA3, GRM7, GUCY1A2, GULP1, HCFC2, HDAC9, HECA, HERPUD2, HIPK2, HMGB1, HNMT, HOOK3, HRK, HTR2A, HYOU1, IFNA8, IGF2BP3, IGSF11, IKZF2, IPO7, IPPK, IRF8, ITGA6, ITPK1, JPH1, KCNJ2, KCNT2, KDM7A, KDSR, KIAA0408, KIF13A, KIF1B, KIF23, KIF5B, KIF5C, KLF10, KLF12, KLF7, KLHL2, KLHL20, KLHL28, KLHL31, KMT5B, LANCL2, LATS1, LCLAT1, LHX8, LIMCH1, LIN28B, LMBR1, LMBR1L, LMO4, LPGAT1, LRCH2, LRP1, LRP1B, LRRC17, LRRC58, LRRCC1, LRRTM3, LSM11, LUC7L, LURAP1L, LUZP1, MACC1, MAGT1, MAML1, MAMSTR, MAP2, MAP2K1, MAP3K2, MAP3K7, MAP4K3, MARCHF6, MAST3, MAST4, MATN3, MEIOB, MEOX2, MEX3D, MFAP5, MGAT4A, MIB1, MIDEAS, MIER3, MINDY2, MKRN3, MKX, MLXIP, MOB3B, MTA1, MTDH, MTF2, MTMR3, MYB, MYBL1, MYCN, MYH11, MYLK, MYRFL, N4BP1, NAPG, NAV3, NCAM1, NCOA3, NECAB1, NECAP1, NECTIN1, NEDD4, NEGR1, NEURL1B, NFAT5, NFIB, NFKB1, NR1D2, NRG4, NT5E, NUP50, OSBPL6, OSBPL8, OTUD1, OTUD4, OTUD6B, PAFAH1B1, PAFAH1B2, PALLD, PAPOLA, PAPPA, PCDH17, PCDH19, PCMT1, PDE10A, PDE3B, PDE7A, PEX5L, PFN2, PHF19, PHF21B, PHIP, PHLDB2, PHTF2, PID1, PIK3CA, PIP4K2A, PISD, PLAG1, PLAGL2, PLCG2, PLEKHG1, PLEKHM3, PLEKHO2, PLPP1, PLPP6, PLPPR4, PLS3, PLXNA4, PLXNC1, PNKD, POLR3E, PON2, PPARG, PPARGC1B, PPM1E, PPP1R2, PPP1R9A, PPP3R1, PRDM1, PREX2, PRKAA1, PRKAA2, PRLR, PROSER2, PRRC1, PRUNE2, PSEN1, PSME4, PTAR1, PTBP2, PTGFRN, PTGR3, PTP4A1, PTPN13, PTPN3, PTPN4, PTPRG, RAB10, RAB11FIP2, RAB21, RALA, RAP2C, RARG, RASA2, RASGEF1B, RASSF8, RB1CC1, RBFOX2, RBMS3, RC3H1, RDX, RECK, REEP1, REEP3, RELN, REV3L, RFX3, RFX6, RFX7, RGPD8, RGS8, RIC1, RIMBP2, RIMS2, RLN2, RMND5A, RNF138, RNF144B, ROR1, RORA, RRAD, RTKN2, RUFY3, RUNX1, RUNX2, S100PBP, S1PR1, SACS, SALL1, SALL4, SAMD8, SAMTOR, SAXO6, SCAMP1, SCARA5, SCLT1, SCML1, SCML2, SCN2A, SCN3A, SCN8A, SCN9A, SEC22C, SEC23A, SEC24A, SEMA6D, SESN3, SETD3, SETD5, SH2B3, SH3PXD2A, SHCBP1, SHOC2, SHPRH, SIX1, SIX4, SLC11A2, SLC12A6, SLC13A3, SLC16A1, SLC25A37, SLC30A5, SLC35A3, SLC35C1, SLC36A4, SLC4A7, SLC9A6, SMAD1, SMURF1, SNAP25, SNAPC1, SNX16, SNX18, SNX30, SOCS1, SOCS3, SORBS2, SORT1, SOX5, SOX9, SP4, SPATA6L, SPEN, SPOCK3, SPRED1, SPRYD3, SPTLC1, SREK1, SRP9, SRSF7, STAC, STIM2, STK17B, STK35, STK38L, STK39, STOX2, STX2, STXBP3, STXBP5, STYX, SYCP1, SYNJ1, TASOR2, TBC1D10B, TBL1XR1, TBPL1, TCF12, TEAD1, TENT2, TERF1, TFAP2A, TGIF2, THSD7A, TLCD4, TLK1, TLL2, TMED7, TMEM100, TMEM135, TMEM168, TMEM170B, TMEM181, TMEM183A, TMEM245, TMF1, TMTC1, TNFSF13B, TNIK, TNRC6A, TNRC6B, TP53INP1, TPR, TRAPPC8, TRIM2, TTC13, TUT4, TWF1, UBE2A, UBE2J1, UBE2Q1, UBE2V1, UBE2V2, UBE4A, UBE4B, UBFD1, UBN2, UBR2, UBR3, UHMK1, UNC80, USP15, USP25, USP37, USP9X, VEGFA, VGLL3, VIM, VPS13B, VPS4B, WDR26, WDR7, WDR82, WEE1, WNK3, XPO1, XPR1, YOD1, YPEL2, YTHDF3, ZBTB11, ZBTB20, ZBTB34, ZBTB41, ZBTB44, ZBTB46, ZC3H11A, ZCCHC2, ZCCHC3, ZDHHC21, ZEB2, ZFYVE16, ZMAT3, ZMYND8, ZNF280C, ZNF367, ZNF608, ZNF644, ZNF680, ZNF691, ZNF699, ZNF706, ZNF713, ZNRF1, ZNRF3
Column: 705_2020_4856_MOESM1_ESM.xlsx-positive_strand_vs_human-Gene_Symbol; 705_2020_4856_MOESM1_ESM.xlsx-positive_strand_ceRNA-Gene_ID
Caption: Sup. 1 Step-by-step competing endogenous RNA analysis on positive and negative SARS-CoV-2 strands (XLSX 304 kb)

Genes (463): A1CF, AAK1, ABCA6, ABHD13, ACER3, ACTR3B, ACVR2B, ADAM17, ADAM28, ADGRE5, ADGRL3, ADGRL4, AEBP2, AFF1, AFG1L, AFTPH, AGFG1, AGMO, AKAP6, ALCAM, AMFR, ANK3, ANKRD17, ANO5, APPBP2, ARAP2, ARFGEF2, ARHGAP29, ARHGAP32, ARHGAP5, ARID4A, ARK2N, ARL6IP5, ASH1L, ATF1, ATG4A, ATL3, ATP8A1, ATRX, ATXN1, AVL9, AZIN1, B3GALNT2, B3GALT2, B4GALT4, BCL10, BCOR, BDP1, BICRAL, BIVM, BMAL2, BMP3, BPNT1, BPNT2, BPTF, BRIP1, BRWD1, C1orf21, CAAP1, CACNB4, CADM2, CAMSAP2, CAMTA1, CARF, CCDC138, CCDC68, CCDC71L, CCNT1, CCZ1B, CD200R1, CD47, CDH6, CDK17, CDK6, CDYL, CECR2, CELF2, CEP135, CGGBP1, CHEK1, CHIC1, CNST, CNTNAP3B, COA5, COL1A1, CPEB1, CPEB2, CPEB3, CPEB4, CREB1, CREBRF, CTNNA3, CYLD, DAG1, DAZ1, DAZ2, DAZ3, DAZ4, DBT, DCAF10, DCBLD2, DCLRE1A, DDA1, DDX46, DENND10, DENND1B, DENND4C, DGKE, DGKH, DHX32, DIP2A, DNAAF2, DNMT1, DOK6, DYNC1LI2, DYRK2, ECM2, EGFR, EIF5A2, ELAVL1, ELK4, EML6, EP300, EPB41L1, EPG5, EPHA7, ERBIN, ERO1B, ESCO2, ETNK1, FAM169A, FAM199X, FAM8A1, FASTKD2, FAT1, FGD4, FHDC1, FHL5, FMNL2, FMO2, FNDC3A, FOXD4L1, FOXD4L3, FOXN2, FRMPD4, FSD1L, FZD3, GABPA, GABRA4, GABRB2, GABRB3, GABRG1, GATAD2B, GCLM, GFPT1, GID4, GK5, GKAP1, GNAI1, GNAI3, GPC6, GPM6B, GRB14, GRIA2, GTF2A1, GUCY1A1, GUCY1A2, GXYLT1, HDX, HECTD2, HERPUD2, HIF1A, HMCN1, HNRNPR, HOOK3, HYCC2, IFIT5, IGF1, IKZF2, INO80D, IQGAP2, ITGA6, ITGA8, ITGB8, ITPRIPL2, JAM2, JMJD1C, KANSL1L, KAT2B, KCNB1, KCNIP3, KCNT2, KCTD12, KDM5B, KDM7A, KIAA0408, KIAA0825, KL, KPNA4, LARP4, LATS1, LCE1E, LCOR, LLGL2, LPP, LRAT, LRG1, LRP2BP, LRP6, LRRIQ4, LRRTM2, LSM8, LTN1, LYSMD3, MACIR, MAP3K2, MAPK6, MAPK8, MARCHF5, MBNL1, MBNL3, MBTD1, MCL1, MCTS1, MED13, MEF2A, MEF2C, MICU3, MINDY2, MLLT10, MLLT3, MMGT1, MOB1B, MPP1, MYBL1, MYC, MYSM1, NAA50, NAB1, NANOS1, NANP, NCK1, NCOA1, NCOA7, NCOR1, NDFIP2, NEGR1, NHLH2, NLN, NOVA1, NPM3, NSL1, NUP107, OLA1, OSBPL8, PABPC5, PAN3, PAPOLA, PAPSS1, PCDH20, PCGF3, PCSK5, PDE3B, PDE4D, PDLIM5, PDS5A, PDS5B, PEX13, PEX5L, PHACTR2, PHC3, PHF14, PHIP, PI15, PIGN, PJA2, PLAG1, PLP1, PLXDC2, PNISR, PPM1E, PPM1K, PPP2R5E, PPP4R2, PPP4R3A, PREX2, PRKAA2, PRKACB, PRKAR1A, PRMT3, PSD3, PTAR1, PTBP2, PTBP3, PTPDC1, PTPN4, PTPRD, PTPRG, PTPRK, PTPRT, PTPRZ1, PUM2, PURB, PYGO1, QKI, RAB9A, RBM12, RBM12B, RBM18, RBM24, RBM27, RBMS3, RBPJ, RC3H1, RECQL, RIMKLB, RIMS1, RNF128, ROBO1, ROR1, RORA, RORB, RP2, RPS3, RPS6KA3, RRP15, RSBN1, SAMTOR, SAR1B, SARAF, SBSPON, SCAF11, SCAI, SCP2, SCYL2, SDC2, SEMA3E, SERINC1, SESN3, SGMS1, SH3BGRL, SKIL, SLC16A7, SLC18B1, SLC24A2, SLC25A16, SLC25A31, SLC25A46, SLC2A13, SLC36A4, SLC4A4, SLC6A6, SLC7A11, SLC7A14, SMAD4, SMC6, SMS, SNAP23, SNAP25, SNX16, SOCS6, SOS2, SOX2, SOX6, SPICE1, SPIN1, SPIN4, SPIRE1, SREK1, SSPN, STAG2, STEAP2, STIM2, STRN, STRN3, STXBP5, STXBP5L, STXBP6, SUCLG2, SUCNR1, SVIP, SYNCRIP, SYT4, TAB1, TAOK1, TC2N, TCEAL3, TDRD6, TEAD1, TET2, TFPI2, TGFBR1, THAP1, TIAL1, TLCD4, TM6SF1, TM7SF3, TMED5, TMED7, TMEM196, TMEM236, TMEM245, TMEM33, TMEM41B, TMEM68, TMF1, TMX1, TMX3, TNRC6B, TOB1, TOX3, TP53INP1, TP63, TRHDE, TSLIG2, TSNAX, TSPAN33, TTC1, TUT4, TVP23B, TVP23C, TWF1, UBE2D1, UBE2N, UBR3, UFL1, UNC5D, UQCRC2, USP37, USP38, USP53, USP6NL, UTP23, VGLL3, VPS4B, VTI1A, WAPL, WDR26, WDR44, WNK3, XKR6, XKR9, YIPF4, YME1L1, YOD1, ZBP1, ZBTB14, ZBTB44, ZC3H12C, ZDHHC21, ZEB1, ZFHX3, ZNF117, ZNF143, ZNF148, ZNF24, ZNF326, ZNF396, ZNF507, ZNF704, ZNF721, ZNF99, ZYG11B
Column: 705_2020_4856_MOESM1_ESM.xlsx-negative_strand_vs_human-Gene_Symbol
Caption: Sup. 1 Step-by-step competing endogenous RNA analysis on positive and negative SARS-CoV-2 strands (XLSX 304 kb)

Genes (462): A1CF, AAK1, ABCA6, ABHD13, ACER3, ACTR3B, ACVR2B, ADAM17, ADAM28, ADGRE5, ADGRL3, ADGRL4, AEBP2, AFF1, AFG1L, AFTPH, AGFG1, AGMO, AKAP6, ALCAM, AMFR, ANK3, ANKRD17, APPBP2, ARAP2, ARFGEF2, ARHGAP29, ARHGAP32, ARHGAP5, ARID4A, ARK2N, ARL6IP5, ASH1L, ATF1, ATG4A, ATL3, ATP8A1, ATRX, ATXN1, AVL9, AZIN1, B3GALNT2, B3GALT2, B4GALT4, BCL10, BCOR, BDP1, BICRAL, BIVM, BMAL2, BMP3, BPNT1, BPNT2, BPTF, BRIP1, BRWD1, C1orf21, CAAP1, CACNB4, CADM2, CAMSAP2, CAMTA1, CARF, CCDC138, CCDC68, CCDC71L, CCNT1, CCZ1B, CD200R1, CD47, CDH6, CDK17, CDK6, CDYL, CECR2, CELF2, CEP135, CGGBP1, CHEK1, CHIC1, CNST, CNTNAP3B, COA5, COL1A1, CPEB1, CPEB2, CPEB3, CPEB4, CREB1, CREBRF, CTNNA3, CYLD, DAG1, DAZ1, DAZ2, DAZ3, DAZ4, DBT, DCAF10, DCBLD2, DCLRE1A, DDA1, DDX46, DENND10, DENND1B, DENND4C, DGKE, DGKH, DHX32, DIP2A, DNAAF2, DNMT1, DOK6, DYNC1LI2, DYRK2, ECM2, EGFR, EIF5A2, ELAVL1, ELK4, EML6, EP300, EPB41L1, EPG5, EPHA7, ERBIN, ERO1B, ESCO2, ETNK1, FAM169A, FAM199X, FAM8A1, FASTKD2, FAT1, FGD4, FHDC1, FHL5, FMNL2, FMO2, FNDC3A, FOXD4L1, FOXD4L3, FOXN2, FRMPD4, FSD1L, FZD3, GABPA, GABRA4, GABRB2, GABRB3, GABRG1, GATAD2B, GCLM, GFPT1, GID4, GK5, GKAP1, GNAI1, GNAI3, GPC6, GPM6B, GRB14, GRIA2, GTF2A1, GUCY1A1, GUCY1A2, GXYLT1, HDX, HECTD2, HERPUD2, HIF1A, HMCN1, HNRNPR, HOOK3, HYCC2, IFIT5, IGF1, IKZF2, INO80D, IQGAP2, ITGA6, ITGA8, ITGB8, ITPRIPL2, JAM2, JMJD1C, KANSL1L, KAT2B, KCNB1, KCNIP3, KCNT2, KCTD12, KDM5B, KDM7A, KIAA0408, KIAA0825, KL, KPNA4, LARP4, LATS1, LCE1E, LCOR, LLGL2, LPP, LRAT, LRG1, LRP2BP, LRP6, LRRIQ4, LRRTM2, LSM8, LTN1, LYSMD3, MACIR, MAP3K2, MAPK6, MAPK8, MARCHF5, MBNL1, MBNL3, MBTD1, MCL1, MCTS1, MED13, MEF2A, MEF2C, MICU3, MINDY2, MLLT10, MLLT3, MMGT1, MOB1B, MPP1, MYBL1, MYC, MYSM1, NAA50, NAB1, NANOS1, NANP, NCK1, NCOA1, NCOA7, NCOR1, NDFIP2, NEGR1, NHLH2, NLN, NOVA1, NPM3, NSL1, NUP107, OLA1, OSBPL8, PABPC5, PAN3, PAPOLA, PAPSS1, PCDH20, PCGF3, PCSK5, PDE3B, PDE4D, PDLIM5, PDS5A, PDS5B, PEX13, PEX5L, PHACTR2, PHC3, PHF14, PHIP, PI15, PIGN, PJA2, PLAG1, PLP1, PLXDC2, PNISR, PPM1E, PPM1K, PPP2R5E, PPP4R2, PPP4R3A, PREX2, PRKAA2, PRKACB, PRKAR1A, PRMT3, PSD3, PTAR1, PTBP2, PTBP3, PTPDC1, PTPN4, PTPRD, PTPRG, PTPRK, PTPRT, PTPRZ1, PUM2, PURB, PYGO1, QKI, RAB9A, RBM12, RBM12B, RBM18, RBM24, RBM27, RBMS3, RBPJ, RC3H1, RECQL, RIMKLB, RIMS1, RNF128, ROBO1, ROR1, RORA, RORB, RP2, RPS3, RPS6KA3, RRP15, RSBN1, SAMTOR, SAR1B, SARAF, SBSPON, SCAF11, SCAI, SCP2, SCYL2, SDC2, SEMA3E, SERINC1, SESN3, SGMS1, SH3BGRL, SKIL, SLC16A7, SLC18B1, SLC24A2, SLC25A16, SLC25A31, SLC25A46, SLC2A13, SLC36A4, SLC4A4, SLC6A6, SLC7A11, SLC7A14, SMAD4, SMC6, SMS, SNAP23, SNAP25, SNX16, SOCS6, SOS2, SOX2, SOX6, SPICE1, SPIN1, SPIN4, SPIRE1, SREK1, SSPN, STAG2, STEAP2, STIM2, STRN, STRN3, STXBP5, STXBP5L, STXBP6, SUCLG2, SUCNR1, SVIP, SYNCRIP, SYT4, TAB1, TAOK1, TC2N, TCEAL3, TDRD6, TEAD1, TET2, TFPI2, TGFBR1, THAP1, TIAL1, TLCD4, TM6SF1, TM7SF3, TMED5, TMED7, TMEM196, TMEM236, TMEM245, TMEM33, TMEM41B, TMEM68, TMF1, TMX1, TMX3, TNRC6B, TOB1, TOX3, TP53INP1, TP63, TRHDE, TSLIG2, TSNAX, TSPAN33, TTC1, TUT4, TVP23B, TVP23C, TWF1, UBE2D1, UBE2N, UBR3, UFL1, UNC5D, UQCRC2, USP37, USP38, USP53, USP6NL, UTP23, VGLL3, VPS4B, VTI1A, WAPL, WDR26, WDR44, WNK3, XKR6, XKR9, YIPF4, YME1L1, YOD1, ZBP1, ZBTB14, ZBTB44, ZC3H12C, ZDHHC21, ZEB1, ZFHX3, ZNF117, ZNF143, ZNF148, ZNF24, ZNF326, ZNF396, ZNF507, ZNF704, ZNF721, ZNF99, ZYG11B
Column: 705_2020_4856_MOESM1_ESM.xlsx-negative_strand_ceRNA-ANO5
Caption: Sup. 1 Step-by-step competing endogenous RNA analysis on positive and negative SARS-CoV-2 strands (XLSX 304 kb)

Paper: PMC7669492
